Paper: PMC7501638
Gene lists read by software from the paper's tables and supplementary files (Rummagene). Names were converted to human gene symbols, whatever the organism studied; row order is not kept.

Column: 12920_2020_Article_785.nxml--Category
Caption: In addition to these four apoptosis-related genes (TRIO, PEA15, KLRK1, NDUFA1**3**)  Summary of 17 key asthma-related genes located in desensitization-treatment-related moduleImmune correlationSLC43A3AKAP7HMGN1Inflammation responseWDFY1MethylationZNF19ApoptosisKLRK1PEA15TRIOOthersVPS37AGPR160VWA5ASPDYE6
Genes (12): GPR160 ZNF19 AKAP7 SPDYE6 TRIO WDFY1 PEA15 KLRK1 VWA5A HMGN1 VPS37A SLC43A3
